Paper: PMC13744273
Gene lists read by software from the paper's tables and supplementary files (Rummagene). Names were converted to human gene symbols, whatever the organism studied; row order is not kept.

Column: mmc1.xlsx-Ark1-gene2
Genes (32): BAX, BCL11A, BCL2, BID, CASP3, CASP8, CASP9, CCL16, CD163, CD33, CD36, CMKLR1, COL27A1, COL4A3, COL5A1, COL6A1, COL6A2, CX3CL1, CXCL12, CXCL16, CXCR6, FN1, MAPK8, NFKB1, SIRT1, SMAD4, SMAD7, TGFB1, TGFBR2, TIMP2, TNFRSF1A, XIAP
